Paper: PMC5520499
Gene lists read by software from the paper's tables and supplementary files (Rummagene). Names were converted to human gene symbols, whatever the organism studied; row order is not kept.

Column: oncsis201722a.nxml--Genea
Caption: WHV–host junctions discovered in woodchuck livers are presented in **Table 3**  WHV–woodchuck genome junctions identified in liver biopsies after de novo infectionMAML2UIEFTUD1P1AAK1KIAA1117LPIN3PHACTR3NLRC5bHDAC-9
Genes (7): AAK1, DOP1A, PHACTR3, NLRC5, UCN, LPIN3, MAML2
